Gene lists read by software from the paper's tables and supplementary files (Rummagene). Names were converted to human gene symbols, whatever the organism studied; row order is not kept.

Genes (1972): A4GALT AAK1 AAMP AARS1 AASS AATF ABCE1 ABCF1 ABCF2 ABI1 ABO ABTB1 ACACB ACADSB ACBD7 ACD ACKR5 ACLY ACP1 ACP2 ACSL6 ACTL6A ACTL6B ACTN4 ACTR1A ACTR3 ADAM10 ADAMTS5 ADAR ADCY1 ADD2 ADNP ADNP2 ADPRM ADRM1 ADSL AEBP2 AFF2 AFG3L2 AFM AGAP2 AGBL5 AGFG1 AGO3 AGPS AHCTF1 AHCY AHCYL1 AHSA1 AIFM1 AIMP1 AIMP2 AK2 AKAP1 AKAP13 AKR7L AKT1 ALAS1 ALCAM ALDH18A1 ALG14 ALG8 ALKBH3 ALKBH8 ALX1 AMD1 AMDHD2 AMMECR1 AMOT ANAPC2 ANAPC5 ANGPT1 ANKFY1 ANKRD1 ANKRD17 ANKRD30A ANKRD6 ANKRD9 ANP32A ANP32B ANXA5 ANXA7 AOAH AP1G1 AP1G2 AP2B1 AP2M1 AP2S1 AP3D1 APEX1 APLP2 APOB APRT AQR ARB2A ARCN1 ARF1 ARF3 ARF4 ARF5 ARGLU1 ARHGAP32 ARHGDIA ARHGEF12 ARHGEF19 ARHGEF28 ARID1A ARID5A ARIH1 ARIH2 ARPC1A ARPC2 ARPC3 ARPC4 ARPC5 ARPP19 ARRDC4 ASH2L ASNS ASXL1 ASXL2 ATG12 ATG14 ATG16L2 ATG5 ATG7 ATIC ATMIN ATOX1 ATP1B3 ATP5F1A ATP5F1B ATP5F1C ATP5MC3 ATP5ME ATP5PB ATP5PF ATP6AP1 ATP6V0A1 ATP6V0B ATP6V0C ATP6V0D1 ATP6V1B2 ATP6V1E1 ATP6V1F ATP9B ATXN2 AZIN1 B4GALNT4 BABAM1 BACE2 BAG5 BAG6 BAHD1 BANF1 BAX BAZ1A BAZ2B BCAP31 BCAS1 BCL11A BCL2L12 BCL9 BCLAF1 BCR BICD2 BICDL1 BLK BLMH BLTP2 BMAL1 BMP1 BMP2K BMS1 BOP1 BRCA1 BRD1 BRD2 BRD3 BRD7 BRDT BRINP2 BSG BTBD1 BTF3 BTG2 BTG3 BUB3 BUD23 BUD31 BYSL BZW1 C11orf58 C1QBP C4orf33 CA2 CACNG1 CACYBP CAD CADM3 CALCOCO1 CALM1 CALM3 CALU CAMK1D CAMKK2 CANT1 CANX CAP1 CAPN3 CAPN6 CAPNS1 CAPZA2 CAPZB CARD16 CARMIL1 CARS1 CASC3 CASP4 CASP6 CAV2 CBFB CBX1 CBX5 CCAR1 CCDC134 CCDC51 CCDC86 CCL2 CCL27 CCN5 CCND3 CCNG2 CCNO CCNT1 CCR2 CCR5 CCT2 CCT3 CCT4 CCT5 CCT6A CCT7 CD164 CD209 CD2BP2 CD4 CD63 CDC123 CDC16 CDC23 CDC25B CDC37 CDC40 CDC42EP3 CDH22 CDK16 CDK2AP1 CDK4 CDK7 CDK9 CDO1 CDYL CEACAM4 CEBPG CEBPZ CEP68 CEP76 CEP85 CFAP144 CFLAR CGREF1 CHADL CHAF1A CHD4 CHD8 CHMP1A CHMP2A CHORDC1 CHRNA7 CHST1 CHST14 CHTOP CIB1 CIB2 CIMAP1A CKAP5 CKLF CLCA4 CLDN19 CLDN3 CLDND1 CLIP3 CLK2 CLN3 CLNS1A CLOCK CLPP CLPTM1 CLTA CMKLR1 CNBP CNOT1 CNOT7 CNOT8 CNPY2 CNST COA7 COASY COG2 COG3 COG4 COG5 COIL COL5A1 COMT COPA COPB1 COPE COPG1 COPS2 COPS3 COPS5 COPS6 COPS7A COPS8 CORIN COX5A COX6B2 COX7B CPNE3 CPSF6 CPT1A CREB3 CRIM1 CRKL CRTC2 CRTC3 CRYAB CS CSE1L CSN2 CSNK1D CSNK2A2 CSNK2B CSPP1 CTBP1 CTCF CTDP1 CTNNA1 CTNND1 CTSA CTSZ CUL1 CUL4A CXCR4 CXXC4 CYBB CYC1 CYCS CYP2C8 CYP3A4 CYP46A1 CYP4F11 CYSRT1 DAD1 DAP DAP3 DAPK2 DARS1 DAZAP2 DCAF1 DCAF7 DCBLD1 DCP2 DCTN1 DCTN5 DCTPP1 DDB1 DDO DDOST DDX1 DDX10 DDX18 DDX19A DDX21 DDX23 DDX24 DDX39A DDX39B DDX3X DDX41 DDX49 DDX50 DDX53 DDX55 DDX60L DEDD DENR DEPDC5 DESI2 DGUOK DHX15 DHX16 DHX29 DHX30 DHX33 DHX58 DHX9 DIABLO DICER1 DIMT1 DKC1 DLAT DLGAP1 DLGAP4 DLST DMC1 DMXL1 DNAH8 DNAJA1 DNAJA2 DNAJB1 DNAJB6 DNAJC2 DNAJC22 DNAJC7 DNAJC8 DNAJC9 DNAL1 DNASE1L3 DNM1L DNM2 DNMT1 DNTTIP2 DOCK10 DOK6 DPM1 DPP4 DPYSL5 DR1 DRC11 DRG1 DTNA DTX4 DUSP11 DUSP12 DUSP16 DUT DVL1 DVL3 DYNC1H1 DYSF E2F3 EDC4 EDNRA EED EEF1D EEF1E1 EFHC2 EGF EGFR EHMT2 EI24 EIF2AK1 EIF2B1 EIF2B2 EIF2B4 EIF2B5 EIF2S2 EIF3A EIF3B EIF3D EIF3G EIF3H EIF3I EIF3J EIF3K EIF3M EIF4A1 EIF4A2 EIF4A3 EIF4B EIF4E EIF4E2 EIF4G1 EIF4H EIF5 EIF5B EIF6 ELAVL1 ELOA ELOC ELOVL1 EMC1 EMD EMG1 ENC1 ENO1 ENSA EP300 EPAS1 EPB41 EPRS1 EPS8 ERCC1 ERCC3 ERCC5 ERH ERI2 ERI3 ERICH6B ERN2 ERP27 ESYT1 ETF1 ETHE1 ETS2 ETV3 EVI2A EWSR1 EXOC3 EXOSC10 EXOSC2 EXOSC3 EXOSC5 EXOSC7 EXOSC9 EZR F2 FABP1 FADD FAF1 FAF2 FAM149A FAM178B FAM193A FAM228B FAM50A FAM76B FANCM FASTKD2 FBH1 FBLIM1 FBXO21 FBXO28 FBXO7 FBXW11 FDFT1 FDPS FEN1 FEZF2 FGD6 FGF7 FH FHL3 FIBP FIP1L1 FKBP11 FKBP1A FKBP4 FLAD1 FLII FLNA FLOT2 FNBP4 FNTA FOXJ2 FOXJ3 FOXO3 FPGS FST FTSJ1 FUBP1 FUS FXR1 FZD4 G3BP1 G3BP2 GABARAP GABARAPL2 GABPB1 GABPB2 GALC GALNT2 GANAB GAPVD1 GAREM1 GART GATAD2A GBA3 GCK GCLM GCN1 GDI2 GEMIN2 GEMIN4 GET3 GFPT1 GGA2 GH2 GID8 GINS4 GLO1 GLOD4 GM2A GMDS GML GMPS GNAI3 GNB1 GNL2 GNPDA1 GOLGA3 GOLM1 GOLPH3 GORASP2 GOSR1 GOSR2 GOT1 GPA33 GPAT2 GPD2 GPI GPKOW GPLD1 GPR179 GPT2 GRINA GRK2 GRN GRPEL1 GRSF1 GRTP1 GRWD1 GSPT1 GSTP1 GSTT4 GTF2A1 GTF2A2 GTF2B GTF2E2 GTF2F1 GTF2H1 GTF2H2 GTF3A GTF3C2 GTF3C3 GTPBP4 H2AX H2AZ1 H2AZ2 H3-3A HACL2 HADH HARS1 HAX1 HCAR3 HDAC1 HDAC2 HDGF HDGFL2 HDX HEATR1 HEBP2 HERC4 HERC6 HES1 HFM1 HGS HGSNAT HIBCH HID1 HIP1R HK1 HLA-DOA HMCN2 HMGA1 HMGB1 HMGB2 HMGCR HMGCS1 HMGN2 HMGN4 HMGXB4 HMX1 HNRNPA0 HNRNPA1 HNRNPA2B1 HNRNPA3 HNRNPAB HNRNPC HNRNPD HNRNPDL HNRNPF HNRNPH1 HNRNPH3 HNRNPK HNRNPM HNRNPR HNRNPU HNRNPUL1 HOXB3 HPRT1 HRAS HSBP1 HSD17B1 HSF2 HSP90AB1 HSP90B1 HSPA14 HSPA4 HSPA5 HSPA9 HSPD1 HSPE1 HSPH1 HTATSF1 HTR4 HTRA2 HUWE1 HYOU1 IARS1 IBSP IBTK ICMT IDH1 IDH3A IFRD2 IGHMBP2 IGL IKBKG IL16 IL18R1 IL1A IL36G ILF2 ILF3 ILK ILKAP IMMT IMP3 IMPA1 IMPDH2 INPP5F INTS12 INTS6 INTS7 IPO5 IPO7 IPO9 IQUB IRAK1 ISG20L2 ITGB7 ITPA ITPKA ITSN2 JAG1 JAK1 JMY JTB KANSL2 KARS1 KAT2A KAT6A KBTBD7 KCNIP3 KCNJ11 KCNJ13 KCNJ5 KCNK9 KCTD5 KDELR1 KDELR2 KDM1A KDM2A KDM3B KDM4D KDM5B KDM7A KEL KHDRBS1 KHDRBS3 KHSRP KIAA0408 KIF17 KIF2B KIF3A KIF3C KIF5B KLC1 KLF2 KLHDC2 KLHL1 KLK12 KLRC2 KMT5B KPNA1 KPNA2 KPNB1 KRABD2 KRABD5 KRAS KRR1 KRT17 KRT4 KRT5 KXD1 LAMTOR2 LAMTOR5 LANCL1 LAPTM5 LARP1 LARP4 LARP4B LARS1 LASP1 LCE3C LCOR LCP2 LDHA LDHB LEFTY1 LEPROTL1 LGALS1 LIMK2 LIN7B LIN7C LMAN2 LMNB2 LNX2 LPAR2 LPAR3 LPL LRIF1 LRP11 LRPPRC LRRC8D LRRC8E LSG1 LSM12 LSM14B LSM2 LSM3 LSM5 LSM6 LSM7 LY6D LYPD4 LYPLA1 M6PR MACROH2A1 MAD1L1 MAEA MAGEA3 MAGEA6 MAGEA9 MAN1A1 MAN2B2 MANBA MANF MAP2K3 MAP3K14 MAP3K7 MAP3K9 MAP4 MAP7D1 MAPK1 MAPK14 MAPK1IP1L MAPKAPK2 MAPRE1 MARCHF6 MARK3 MAT2A MAX MBD4 MBTPS1 MCCC2 MCM3 MCM3AP MCM5 MCM6 MCM7 MCRS1 MDC1 MDH1 MDH2 MDN1 MEA1 MED1 MED14 MED15 MED17 MED19 MED20 MED26 MED27 MED28 MED31 MED4 MED6 MED7 MED8 METTL13 METTL3 MFAP1 MFN2 MGAT1 MGAT2 MICAL3 MICB MID1IP1 MINPP1 MKLN1 MKRN1 MKRN2 MLEC MLF2 MLH1 MLLT1 MMADHC MMP9 MND1 MOB4 MOGAT1 MOS MPDZ MPHOSPH10 MPHOSPH6 MPO MPP2 MPZL1 MR1 MRC1 MRE11 MRFAP1L1 MRM2 MRNIP MROH5 MRPL10 MRPL18 MRPL23 MRPL24 MRPL3 MRPL44 MRPL49 MRPL58 MRPL9 MRPS12 MRPS14 MRPS18B MRPS7 MRS2 MRTO4 MS4A15 MSH6 MSN MT1X MT2A MTA1 MTDH MTF2 MTHFD1 MTHFD2 MTREX MTRR MTX2 MUS81 MYADML2 MYC MYDGF MYEF2 MYL6 MYL9 MYO1F MYOF MYOM1 MYRF NAB2 NACA2 NACC2 NAE1 NAP1L1 NAP1L4 NASP NBEAL2 NBN NCAPD2 NCBP1 NCBP2 NCKAP1 NCOA3 NCOA6 NCOR2 NCR3LG1 NDFIP1 NDUFA10 NDUFA6 NDUFA9 NDUFAF2 NDUFAF3 NDUFB7 NDUFS1 NDUFS3 NDUFS6 NDUFS7 NDUFV2 NECAB3 NEDD4 NEDD8 NEIL3 NEK9 NELFE NEMP1 NEU1 NEUROG3 NF2 NFATC3 NFKB1 NFX1 NFYC NGEF NGLY1 NIPSNAP2 NIPSNAP3B NKTR NLGN3 NLRC3 NLRP1 NLRX1 NME2 NMT1 NOC2L NOL11 NOL12 NOL9 NOLC1 NONO NOP16 NOP56 NPEPPS NPHP3 NPIPB15 NPM1 NR0B2 NR2F1 NR4A2 NRAS NRBP1 NRDC NREP NRF1 NRP1 NRP2 NRTN NRXN1 NSF NSFL1C NSMAF NT5C1A NT5C2 NTN1 NTN4 NUCB1 NUCLEOLIN NUDT11 NUDT21 NUDT3 NUFIP2 NUMB NUMBL NUP107 NUP133 NUP153 NUP155 NUP160 NUP205 NUP214 NUP50 NUP62 NUP85 NUP93 NUP98 NXF1 NXNL2 NXT1 OASL OAZ1 OAZ2 OCIAD1 ODC1 OGT OLFML2B OPN4 OR10H3 OR2W1 ORC5 OS9 OSBP OSBPL3 OSBPL6 OSBPL7 OSGEPL1 OSTM1 OTUD1 OTUD3 OXA1L OXSR1 P2RX5 P4HB PABPC3 PABPC4 PABPN1 PACSIN2 PAFAH1B1 PAICS PAIP1 PAK2 PAK4 PANK1 PANK3 PAPSS1 PARP1 PARP9 PARVA PARVB PCBP1 PCBP2 PCDH11X PCDHA2 PCGF1 PCID2 PCK1 PCLAF PCNA PCNT PCSK6 PCTP PCYT2 PDAP1 PDCD11 PDCD2 PDCD2L PDCD6IP PDE8A PDHA1 PDIA3 PDIA4 PDIA6 PDS5A PDS5B PDSS1 PEA15 PEF1 PELI1 PER3 PERP PES1 PEX5L PFDN2 PFDN6 PFKL PFKM PFKP PFN1 PGAM1 PGAP2 PGD PGK1 PGM1 PGPEP1 PGRMC2 PHB1 PHB2 PHF1 PHF12 PHF14 PHF2 PHF3 PI3 PI4KA PI4KB PIGH PIGK PIGY PIK3CB PIK3CG PIN1 PIP5K1C PISD PITPNA PITPNB PKD1 PKD1L2 PKIB PKM PKN1 PKN2 PLA2G4B PLEKHA3 PLEKHB2 PLEKHM2 PLIN2 PLIN3 PLK1 PLOD2 PLOD3 PM20D1 PMEPA1 PMM1 PMPCA PMPCB PNN PNO1 PNRC1 POGK POLD2 POLE POLE3 POLR1C POLR1E POLR1H POLR2A POLR2B POLR2C POLR2D POLR2E POLR2G POLR2H POLR2I POLR2J POLR2K POLR2L POLR3A POLR3C POLR3E POLR3F POU1F1 POU6F1 PPIA PPIB PPIE PPIF PPIH PPM1G PPM1K PPM1N PPME1 PPP1CA PPP1CC PPP1R10 PPP1R12C PPP1R14D PPP1R7 PPP1R8 PPP2CA PPP2R2A PPP2R5E PPP4C PPP4R1 PPP6C PPP6R3 PPRC1 PQBP1 PRCC PRDM1 PRDM10 PRDM14 PRDM2 PRDM5 PRDM7 PRDX1 PRDX3 PRDX4 PRIM2 PRKAA1 PRKCD PRKCH PRKCSH PRKDC PRKRA PRKX PRMT1 PRMT3 PRMT5 PROX1 PRP4K PRPF3 PRPF31 PRPF38A PRPF38B PRPF4 PRPF40A PRPF6 PRPF8 PRPS1 PRPSAP2 PRR23E PRRC2C PSEN2 PSIP1 PSMA1 PSMA2 PSMA3 PSMA4 PSMA5 PSMA7 PSMB1 PSMB2 PSMB3 PSMB4 PSMB6 PSMB7 PSMC2 PSMC3 PSMC4 PSMC5 PSMC6 PSMD1 PSMD11 PSMD12 PSMD14 PSMD2 PSMD3 PSMD4 PSMD6 PSMD7 PSMD8 PSME2 PSME3 PSME4 PSMF1 PTBP1 PTDSS1 PTEN PTGES3 PTGIS PTH1R PTMA PTP4A1 PTP4A2 PTPN11 PTPRD PTPRJ PTPRN2 PTPRS PTPRU PUF60 PUM1 PUM3 PURA PVALB PWP1 PWP2 PYCR3 R3HDM1 RAB11A RAB14 RAB1B RAB22A RAB28 RAB2A RAB35 RAB5A RAB5C RAB5IF RAB6A RAB6C RAB8A RABEPK RABGAP1 RABGGTB RAC1 RACGAP1 RAD1 RAD21 RAD23A RAD23B RAD50 RAD51C RAE1 RALB RALBP1 RALY RAN RANBP1 RANBP17 RANBP2 RANBP9 RANGAP1 RAP1B RAP1GDS1 RAPGEF1 RAPGEF6 RARB RB1CC1 RBBP4 RBBP7 RBM10 RBM14 RBM15B RBM17 RBM19 RBM22 RBM23 RBM25 RBM39 RBM42 RBM5 RBM7 RBM8A RBMX RBMXL3 RBX1 RCC1 RCN2 RDH16 REEP5 RELA REPIN1 REXO2 RFC1 RFC2 RFC3 RFX5 RGP1 RGPD5 RGS11 RGS4 RHOA RIC8A RIC8B RIMS4 RIOK3 RMI1 RMND5A RNASEH1 RNASEH2A RNASEL RND1 RNF10 RNF170 RNF214 RNF216 RNF26 RNF34 RNF4 RNF5 RNF7 RNH1 RNMT RNPS1 RPA1 RPA2 RPGR RPIA RPL10A RPL12 RPL18 RPL22 RPL3 RPL8 RPN1 RPN2 RPP40 RPS6KA3 RPTN RRAGA RRAGB RRAS2 RREB1 RRM1 RRP15 RRP1B RRS1 RSL1D1 RSRC2 RTCA RTL5 RTN2 RTN3 RTRAF RUSC2 RUVBL1 RUVBL2 RXYLT1 RYK S100A1 S100A7 S100B SAFB SAMM50 SAP30BP SARAF SART3 SASH3 SBF2 SCAF1 SCAMP3 SCFD1 SDC1 SDF4 SEC11A SEC14L1 SEC23B SEC31A SEC61A1 SEC61B SEC61G SEMA3G SEMA5B SEMG1 SEMG2 SENP3 SENP5 SEPHS1 SEPTIN2 SEPTIN8 SERINC3 SERPINB2 SERPINB6 SESTD1 SET SETD1B SETDB1 SF3A1 SF3A3 SF3B1 SF3B2 SF3B3 SF3B4 SFPQ SFRP1 SFRP4 SFT2D1 SFXN3 SH3BGR SH3GLB1 SH3TC2 SHC1 SHCBP1 SHMT2 SIK1 SIRAL1 SIRAL2 SIVA1 SKIC8 SLA2 SLBP SLC10A1 SLC17A4 SLC18A2 SLC1A5 SLC24A1 SLC25A11 SLC25A12 SLC25A27 SLC25A3 SLC25A35 SLC25A5 SLC27A6 SLC29A1 SLC2A13 SLC2A3 SLC35A2 SLC35B1 SLC35B2 SLC38A6 SLC3A2 SLC40A1 SLC46A1 SLC4A1 SLC4A7 SLC9A3 SLC9A6 SLC9B1 SLCO2A1 SLIRP SLITRK2 SLU7 SMAD2 SMAP1 SMARCA4 SMARCA5 SMARCB1 SMARCC1 SMARCE1 SMC1A SMC3 SMC4 SMG5 SMIM29 SMS SMU1 SMURF1 SNAI2 SNRNP200 SNRNP40 SNRPA SNRPA1 SNRPB2 SNRPC SNRPD1 SNRPD3 SNRPF SNRPG SNU13 SNW1 SNX10 SNX17 SNX5 SOCS1 SOWAHA SP110 SPAST SPATA31G1 SPATS2L SPCS3 SPEN SPG7 SPTAN1 SPTBN1 SQLE SRM SRP19 SRP54 SRP72 SRPK1 SRPK2 SRPK3 SRPRA SRRM1 SRRT SRSF1 SRSF10 SRSF2 SRSF3 SRSF4 SRSF6 SRSF7 SRSF9 SS18 SSB SSBP1 SSR1 SSR3 SSRP1 SSU72 ST3GAL3 ST3GAL5 STAB1 STAC2 STARD3NL STAT3 STAT6 STAU1 STIP1 STK24 STRAP STT3A STX5 STXBP1 STXBP2 SUB1 SUCLG2 SUGCT SUMO1 SUMO2 SUMO3 SUPT16H SUPT5H SUPT6H SUV39H1 SYNCRIP SYPL1 TAB2 TAF11 TAF7 TAF9 TAGLN2 TALDO1 TAOK1 TARDBP TARS1 TATDN1 TBC1D10A TBCB TBCE TBL1X TBP TCEA1 TCERG1 TCERG1L TCF12 TCF20 TCFL5 TCP1 TECR TERF2 TEX10 TEX261 TFAM TFAP4 TFCP2 TFDP1 TFDP2 TFE3 TFPI2 TFR2 TFRC TGDS TGIF2 THAP11 THAP12 THAP3 THNSL2 THOC2 THOC6 TIAL1 TIAM2 TIMM17A TIMM17B TIMM44 TIMM8A TKT TKTL2 TLE5 TLK2 TM6SF1 TM9SF1 TM9SF2 TM9SF4 TMBIM6 TMED1 TMED2 TMED5 TMEM109 TMEM127 TMEM131L TMEM132A TMEM132C TMEM147 TMEM163 TMEM181 TMEM63A TMTC1 TMX1 TNFRSF1B TNFRSF4 TNK1 TNNC2 TNP2 TNPO3 TOE1 TOM1 TOMM20 TOMM22 TOMM70 TOP3B TOR1A TOR1AIP1 TOR2A TPD52L2 TPI1 TPK1 TPM4 TPP2 TPPP TPR TPST2 TPT1 TPTE TPX2 TRA TRA2B TRAPPC1 TRAPPC12 TRAPPC8 TRIM27 TRIM29 TRIM33 TRIM37 TRIM44 TRIM55 TRIM56 TRIM58 TRIM66 TRIM7 TRIM8 TRIP12 TRMT112 TRMT5 TRMT6 TRPC4AP TRPT1 TRPV6 TRRAP TSBP1 TSG101 TSN TSPAN3 TSPAN5 TSR1 TTC3 TTF1 TTLL8 TUBA1B TUBA1C TUBA8 TUBAL3 TUBB TUBB3 TUBB4B TUBG1 TUBGCP3 TUFM TWF1 TXN TXN2 TXNDC15 TXNRD1 U2SURP UAP1 UBA1 UBA2 UBAC1 UBALD2 UBAP2L UBASH3A UBE2A UBE2B UBE2C UBE2D3 UBE2E1 UBE2G2 UBE2H UBE2K UBE2L3 UBE2M UBE2N UBE2S UBE2Z UBE3A UBE3C UBQLN2 UBQLN4 UBR4 UBR5 UBXN4 UCHL3 UCHL5 UCK2 UFD1 UGT3A1 UMODL1 UMPS UNG UPF1 UPF3A UPF3B UQCRC1 UQCRC2 UQCRFS1 URI1 USE1 USO1 USP1 USP10 USP11 USP14 USP20 USP26 USP39 USP6 USP7 UTP18 UTY VARS1 VBP1 VDAC2 VDAC3 VDR VPS13D VPS26C VPS28 VPS4A VPS53 VWC2L VWF WAPL WARS1 WBP11 WBP4 WDR1 WDR45 WDR74 WDR77 WDR91 WDTC1 WFDC1 WNK1 WNT1 WSB1 WSCD1 WTAP WWTR1 XAB2 XIAP XKR4 XPNPEP2 XPO1 XPO6 XPOT XRCC6 YARS1 YBX1 YIPF3 YKT6 YME1L1 YTHDC2 YWHAB YWHAE YWHAH YWHAQ YWHAZ ZBED11 ZBED5 ZBTB2 ZC3H15 ZC3H7B ZCCHC14 ZCCHC17 ZDHHC20 ZGPAT ZMPSTE24 ZNF12 ZNF143 ZNF148 ZNF182 ZNF205 ZNF207 ZNF24 ZNF254 ZNF277 ZNF287 ZNF292 ZNF324 ZNF333 ZNF354A ZNF410 ZNF436 ZNF44 ZNF480 ZNF512B ZNF516 ZNF518A ZNF525 ZNF536 ZNF552 ZNF587 ZNF594 ZNF688 ZNF701 ZNF747 ZNF785 ZNF791 ZNF831 ZSCAN16 ZSWIM4 ZYX
Column: mSystems.00960-20-sd001.xlsx-Sheet_1-Unnamed_2

Paper: PMC7646529
